Gene lists read by software from the paper's tables and supplementary files (Rummagene). Names were converted to human gene symbols, whatever the organism studied; row order is not kept.

Genes (34): AMY2A, CD36, FFAR1, FFAR2, FFAR4, GDI2, GNAT3, KCNA2, LCN1, LIPA, LIPC, LIPE, LIPF, LIPG, LIPH, LIPI, LIPJ, LIPK, LIPM, LIPN, LPL, LYZ, MUC5B, MUC7, PIGR, PNLIP, PNLIPRP1, PNLIPRP2, PNLIPRP3, PRB1, PRB2, PRB3, PRB4, TRPM5
Column: bjaa036_suppl_supplementary_table_s3_s5.xls-S3_Table-Unnamed_2; bjaa036_suppl_supplementary_table_s3_s5.xls-S4_Table-Unnamed_2
Caption: and TRPM5 associated with potato chip liking and fattiness (Figure 6B,C; Supplementary Figure 8, **Supplementary Tables 3 and 4**)  Click here for additional data file

Paper: PMC7339080
